Paper: PMC8880064
Gene lists read by software from the paper's tables and supplementary files (Rummagene). Names were converted to human gene symbols, whatever the organism studied; row order is not kept.

Column: plants-11-00561.nxml--Chromosome
Caption: specific primers were designed using Primer Premier 6 (Premier Co., Palo Alto, PA, Canada) (**Table 3**)  Genes targeted by the specific primers for qRT-PCR analysisC9C1C6C7C8C2C3
Genes (5): C7 C6 C3 C9 C2
